Paper: PMC6607090
Source: Rummagene, which extracts columns of genes from supplementary tables. Genes are given as human symbols even where the study used another organism, and not in the table's order.

Column: mmc8.xlsx-工作表1-Unnamed_13
Caption: FOX-A1 (Supplementary Fig. 1a). The information of the 20 candidate genes is presented in **Supplementary Table 8**  Supplementary Table 820 candidate potential target genes of FOX-A1
Genes (14): SOX5 STAM STAT5B TFDP1 TFDP2 TGFBR2 TMEM67 TNFSF4 TOP1 TP53BP1 TP53TG3C UBE2L3 UFM1 ZEB1

Column: mmc8.xlsx-工作表1-Unnamed_14
Caption: FOX-A1 (Supplementary Fig. 1a). The information of the 20 candidate genes is presented in **Supplementary Table 8**  Supplementary Table 820 candidate potential target genes of FOX-A1
Genes (17): SOX5 STAM STAT5B TFDP1 TFDP2 TGFBR2 TMEM65 TMEM67 TMEM72 TNFSF4 TOP1 TP53BP1 TP53TG3C UBA6 UBE2L3 UFM1 ZEB1
